Gene lists read by software from the paper's tables and supplementary files (Rummagene). Names were converted to human gene symbols, whatever the organism studied; row order is not kept.

Genes (273): AGBL3 IMMT GAK SNRPN CDC7 TGFBR1 NFYA RASA2 TRIP12 FIG4 SMCO4 DDHD2 WRN SEPTIN6 RHNO1 MSH5 CHD7 HELLS TTC24 MYO15B RWDD4 ABCB7 PPP6R3 RDX TMEM91 PILRB SERBP1 ORAI2 MED6 PPOX ATAD2B L3MBTL1 GEN1 STIM1 MNMIP1 AKNAD1 VMP1 LARP4 INO80B COL23A1 TRIM37 VARS2 TNPO3 ZNF41 C1D CDK8 ECT2 MAP2K7 PLXND1 FAM111A SLTM NOXA1 MAN2A2 RALGDS HSF4 DLST HINT2 CLINT1 SYVN1 PROSER1 PLXNB1 SOAT1 SCLT1 PRPF38A TRMT10A ZSWIM8 ATG2A TUT4 ITSN2 ELP2 EFEMP2 HYI COG1 TRAPPC14 TCP11L1 ZNF197 RIDA B4GALT3 NACC2 NRSN2 TTLL4 GPR108 ZNF530 ZFYVE27 IL17RC CRTC2 ACD PLXNA3 WASHC5 SH2D2A FASTKD1 TNIP1 MED13L MMUT GK5 NOMO1 SUN1 MINDY4 ZNF76 MARK3 EHMT1 RTF1 CUL9 ANKRD13A DNAJC3 FLT3LG ARIH1 TCF7L2 EI24 SETD4 DOCK10 DRC4 ARMC9 SLC3A2 PGBD1 MITD1 SHPK SEPSECS TESK1 WASHC4 SGSH GORASP1 TMEM179B DHX29 EDEM2 HLTF SUPV3L1 RBM18 TAF1C ALPK1 DEPDC5 NSMCE4A CC2D1A UBXN2A ZNF557 SLC38A9 CCDC106 EML3 RABGAP1 CHD4 FAR2 IDUA CBY1 PLAGL1 ZNF561 GCLC RBM33 PTRH1 RECQL MTERF2 VPS8 PRICKLE3 DYNLL1 HSPBP1 SOS1 NKTR ZNF671 ANKHD1 NEK3 YY1AP1 DBF4B CAMTA2 HTT MAN2A1 GABPA APBB3 TOR1AIP2 BIRC6 STAU1 INF2 TCEA2 TCTN1 PPM1M MVP PPP2R5A CDK20 SLC36A4 ZNF219 KPNA1 ZNFX1 DVL2 ZDHHC16 ENOSF1 MZB1 UXS1 EPG5 DLG1 BCL2L1 ZBED5 OAS1 CCDC66 ERGIC3 FOXRED1 LIG3 INPPL1 SYNE3 DCAF16 CEP135 FYRD1 NDRG3 SKIC2 ZNF410 SAFB2 THOC1 DZIP3 INTS9 UBA7 KANSL3 ZNF91 GGNBP2 RXRB ZMYM4 FMR1 OXA1L ZNF548 NFE2L2 TUBGCP6 FBXO21 IQGAP3 TTI1 DGCR2 SMNDC1 SLC67A2 CHTF18 SMURF2 HIP1 NF1 MAP3K7 LRRC14 TMEM14C TPP2 WRAP73 PHKB DHX35 OXNAD1 TMEM63A MICAL1 TRMT13 SYNE1 PPHLN1 DPH5 THADA UBR4 ZNF771 CDC27 FBXW2 WDR90 ACBD4 SHKBP1 ATF1 PLEKHM1 BUB1B TMCC2 VILL GCC2 CCDC88B RNF38 MED24 ZFYVE26 DIP2A TRRAP RNF2 RAD9A ENOX2 PCNX3 VEZT USP15 APPL2 FBXL19 PACRGL RECQL5 CASD1 MYRF
Column: NIHMS2107270-supplement-2.xlsx-Table_S9-Unnamed_6; NIHMS2107270-supplement-10.xlsx-Table_S2-Unnamed_6; NIHMS2107270-supplement-13.xlsx-Table_S5-Unnamed_6

Genes (116): DYNLL1 TOR1AIP2 GCLC DVL2 IDUA ZNF561 TRAPPC14 TUT4 ZNF91 GABPA ZSWIM8 HTT TPP2 MICAL1 PACRGL DCAF16 ORAI2 ANKHD1 SEPTIN6 GCC2 DLST MAP3K7 SMURF2 MYO15B KANSL3 TTI1 VPS8 LIG3 RBM18 CASD1 EPG5 MED6 SCLT1 SEPSECS GEN1 TMEM14C MAN2A1 SHPK SERBP1 ZNF557 CAMTA2 ZNF548 ZNF771 CCDC66 DLG1 SMNDC1 TCF7L2 WDR90 NFYA SLC67A2 WRAP73 PPHLN1 CEP135 ARMC9 PPM1M HLTF GPR108 TRIM37 NF1 ENOX2 PHKB CHTF18 DPH5 PILRB RXRB CDC27 CBY1 WASHC4 PPOX THOC1 ZNF41 APPL2 UBXN2A BCL2L1 PPP2R5A TRIP12 CDK8 DGCR2 CRTC2 ZNF410 ZNF530 SKIC2 LARP4 HSPBP1 ERGIC3 HINT2 OXA1L TCEA2 VEZT PRPF38A RWDD4 SLTM RNF2 TGFBR1 CC2D1A RIDA ENOSF1 MTERF2 HSF4 FASTKD1 ZNF219 SETD4 TMEM91 ZDHHC16 PCNX3 STIM1 AGBL3 UXS1 COG1 DDHD2 RALGDS PLXND1 SYNE1 UBR4 FYRD1 NSMCE4A
Column: NIHMS2107270-supplement-5.xlsx-Table_S12-Unnamed_6; NIHMS2107270-supplement-11.xlsx-Table_S3-Unnamed_6

Genes (596): GPATCH8 STAU2 CELF1 CAST SBDS TRIM28 TIA1 SF3A1 GPATCH1 EIF2S1 DDX23 APEH CCDC47 CEBPZ GSPT2 GTF2F1 PPIL4 SRSF5 RBM47 EWSR1 EXOSC5 UPF2 ARID3A FASTKD2 LIN28B E2F6 ELAVL1 RBM39 DDX42 ARHGEF1 NUP35 BCCIP RTCB PDCD4 RNF187 BZW2 RPS2 ESS2 SRSF7 SON FAM50A SUCLG1 FBL XRCC5 PUS1 SAFB KAT2B ATP5F1C PA2G4 CSTF2 ZNF143 SEPTIN11 EXOSC10 MTREX AUH CTBP1 SF3B3 SAFB2 EIF2AK2 FKBP4 ALDH18A1 STAT6 SUPT6H NR2C2 CHTOP MITF PABPC1 TRIM56 RBM17 STAU1 HMGN1 MATR3 AKAP8 RFX5 RAE1 ZBTB33 DDX6 CCNT1 APTX SEC63 CNOT7 PARP1 STAT2 RCOR1 CCAR1 FASTKD1 TARDBP ALKBH1 HMBOX1 PAN2 CDC5L RBM26 EIF4A3 XRN2 RPS6 RNF2 SMG8 NPM1 CIRBP XPO1 RPRD1B PPP1R10 NFYB SMN1 SRSF4 ATF3 PRPF39 ILF2 HMGA1 RBM27 DCPS ZNF335 PUM2 BYSL PABPC4 CPEB4 ETF1 DDX28 ACTN4 DHX35 TAL1 EEF2 EIF4E DDX10 CENPI CLASP2 RBM5 ELAC2 ZMIZ1 DDX27 PRPF3 DDX5 CDAN1 NFE2L2 ZC3H11A SF3B2 RACK1 BMS1 CWF19L2 PRPF19 HNRNPF SRSF3 ACO1 CARHSP1 DDX46 ERO1A MARK2 LDB1 SEC62 ADAT1 ADK POLR2G RBM3 AARS1 GLRX3 GNL3 MEIS2 PRPF6 CSDE1 STAT1 TEAD4 HNRNPK BRD2 TRNAU1AP REXO2 AHCYL2 SMARCA4 LMNA CCT3 XRN1 E2F4 PTBP1 NIPBL CTTN GRSF1 SMG9 RPS15A AQR FYTTD1 HNRNPU SF1 SMAD5 HDGF GSK3A SCAF8 LMNB2 YBX1 DNAJC2 BRCA1 SRF HSPD1 MAFK SRSF9 SF3A3 DHX30 HNRNPH1 MAX DLX1 RPL18 EIF6 UBTF IGF2BP1 HOXB4 NUCLEOLIN API5 MDM2 SP1 DDX21 C1QBP CDK9 HDAC8 MAK16 CHD2 FASTKD4 CARS1 MAZ POLR2A CLNS1A DDX17 HNRNPUL1 NSUN5 UPF1 RBM14 RPS28 DDX20 RBBP7 HNRNPAB ATP5F1A BRIX1 LARP4 CHCHD3 SETDB1 USF1 ZNF622 RPL29 KHDRBS1 DNAJC21 HINFP CSTF1 EIF3A DDX51 WRN CMTR1 UTP3 HSF1 KIF1C HNRNPC RPL28 DCTN2 AKAP1 SP2 SSRP1 PCBP3 ZRANB2 MBNL1 CNOT2 SFPQ NUSAP1 ZNF574 GEMIN2 PCBP1 RPL23A SMAD2 MAFG TRA2A RPS25 U2AF1 EIF2AK1 SMNDC1 SNRNP70 SART1 FMR1 RTF1 BCLAF1 DDX41 YBX3 DDX19B CCDC124 HNRNPA3 FUBP3 MAF1 PTGES3 TEAD2 RPLP0 EIF2S2 ATXN2L PABPN1 SRRM2 RRP9 NSUN2 CNOT8 SLTM LSM11 SUGP2 TUFM THAP1 DHX57 AGFG1 GATA2 BAZ1A MXI1 C9orf78 NELFE SEC23IP RBM34 WDR3 CPSF2 ADAR LMNB1 NR4A1 PARN AGO3 RNPC3 AGO2 IFIT2 YTHDC2 CPSF7 DNMT1 CCT2 RCC2 YWHAG BOP1 ASCC1 PPIG SPATS2 FUS HOXB9 FAM32A KLF2 ROCK2 DGCR8 RUVBL2 NFE2L1 NFX1 SPAG9 BARD1 MSI2 DARS1 HLTF FUBP1 CACTIN NCBP1 DDX24 SIX5 SSB AATF RPS10 ZNF395 SRSF1 STAT5A EIF4B EIF2B3 PPP1R8 PSIP1 PUM1 GEMIN5 EXOSC9 PPIL3 CCAR2 CHD3 MORC2 FOXM1 ADD3 AGO1 NOL12 AKAP8L DKC1 NONO GATA1 DDX47 SMG5 DDX55 SAMHD1 KHSRP MXD3 DDX59 SYNCRIP PKM RAD21 EXOSC2 RBM15 CSTF2T RBM22 HNRNPL HNRNPD NSD2 TBL1XR1 HMGB2 PES1 TLE2 ARHGEF2 RIOK1 RPS21 RBM6 DDX52 RBM25 RBM8A ERF UCHL5 SRA1 EFTUD2 SEC31A CD2BP2 PRPF4 TAF9 ZFX DPF2 KPNB1 TAF15 SND1 ACO2 RPL11 METTL3 USF2 JUND POLR1G SNRPC SDAD1 HNRNPLL SART3 SUB1 RECQL SDE2 NKRF CWC15 SNW1 SAP30BP GPKOW TRIP6 ILF3 DDX1 E4F1 GSK3B MECP2 ESF1 DNMT3B NAA15 SF3B1 WDR70 CALR MTPAP NOLC1 G3BP2 CPSF6 SMG7 CAT HNRNPA2B1 BHLHE40 CTCF UTP18 RAVER1 PUF60 MAGOH ZNF180 DDX18 NIP7 XRCC6 RPS19 CXXC1 CHD1 CLTC CSE1L NFATC1 TFIP11 STIP1 ANXA2 SERBP1 HNRNPM PNPT1 PSMA1 DDX39B PPWD1 DCP2 ZNF800 SMYD3 SUZ12 RPS8 EIF3H RBM28 SF3B4 NKAP DAZAP1 RPS5 CAPRIN1 APEX1 XPO5 DUS3L ABCF1 CDC42EP4 CKAP4 LARS1 CIZ1 SUGP1 DICER1 CITED2 DBNL KRR1 G3BP1 SETD1A RPS11 CNOT10 CDC40 SUPV3L1 ABT1 ZC3H8 RBFOX2 GRWD1 FIP1L1 SLU7 SMAD4 HMGN3 RO60 RUVBL1 NUFIP2 HMGN2 NSUN4 ADAT3 NFYA FOXK2 FXR2 WDR43 METAP2 PRPF8 LARP7 SARNP SRP68 DDX43 PHF6 UBE2L3 SNRPA1 NOSIP RNASEH2A PCBP2 ERN1 CPSF4 CSNK1E CAND1 TFDP1 SRFBP1 RBM19 TIAL1 AIMP1 TCP1 IGF2BP2 APOBEC3C CCT4 SLBP METTL1 SNRNP200 NR2F2 IGF2BP3 SMU1 EIF4G2 FTO CNDP2 BACH1 SRPK2 DROSHA PAPOLA RPS3A U2AF2 NRF1 VEZF1 HNRNPA1 FAM120A UBL5 WBP11 DDX3X ZNF384 NCBP2 EIF3G AGGF1 CSTF3 SF3A2 ZNF106 LSM7 RPUSD2 BUD13 EIF4G1 RECQL5 RPS3 ALDOA FXR1 HNRNPA0 RNH1 CPSF3 RELA EIF3D PRKRIP1 RIOK2 QKI NR0B1 DCP1A RYBP THOC1 CDV3
Column: NIHMS2107270-supplement-12.xlsx-Table_S4-Table_S4_All_RBP_KO_KD_and_control_samples_information

Genes (595): CPSF7 MEIS2 PTGES3 REXO2 AATF PUS1 MECP2 RPL29 FKBP4 ARHGEF2 SAMHD1 RRP9 PSIP1 RNF187 MSI2 CCT2 EIF2S1 RPLP0 DDX51 NUCLEOLIN NFE2L1 CDV3 CAT FASTKD2 FOXM1 HNRNPL SYNCRIP HNRNPA1 EEF2 STAU1 NFE2L2 CNOT2 NOSIP ERN1 CNOT8 SUPT6H AKAP8L GNL3 AARS1 SMG5 NR2F2 HNRNPM RPS6 CSTF2T CHD3 ARHGEF1 SMU1 ATP5F1A RAD21 HNRNPA3 SMARCA4 DDX39B HSF1 APEH SNRPA1 EIF3G ADAT3 SMG7 DBNL GTF2F1 DDX23 FASTKD1 GRSF1 PPWD1 HMGA1 CTCF AKAP8 TRA2A TRIM56 CAST CARS1 RPS28 GPATCH1 YBX3 NSUN4 RPUSD2 SNRNP200 NRF1 TFDP1 MAFK PPIL4 PUM1 CD2BP2 SUB1 WRN SMAD4 SARNP UBE2L3 C9orf78 ACTN4 LARP4 EIF6 FXR1 SMYD3 EIF2AK2 KAT2B RAE1 CHTOP RPRD1B RPL18 TCP1 DDX42 BCCIP BCLAF1 U2AF1 EWSR1 SNW1 CWC15 G3BP2 BARD1 SUGP2 TEAD2 CIZ1 CPEB4 DGCR8 DDX55 CSE1L SNRPC RPL23A SON CPSF6 STIP1 PNPT1 DDX3X DDX21 ALKBH1 STAU2 SRSF9 SCAF8 SRSF3 CCAR1 TIA1 PHF6 THAP1 CAND1 WDR43 DHX57 CTTN RPL11 FUBP1 POLR2A MTPAP UTP18 RPS10 PUM2 CCDC47 SLBP GPKOW TAF15 NR4A1 RNH1 RBM19 METTL3 USF2 BUD13 PAN2 DNAJC2 RFX5 PRKRIP1 SUCLG1 HINFP EIF3D PPP1R10 SFPQ VEZF1 SNRNP70 SPATS2 PES1 RPS5 LDB1 WDR70 CPSF3 PDCD4 CLASP2 EXOSC10 POLR2G PKM DROSHA NFYB THOC1 DDX18 ATF3 RECQL RBFOX2 SF3A1 RBM8A SRSF1 CSTF1 ROCK2 RECQL5 AHCYL2 SMAD5 BOP1 BRCA1 ELAVL1 CACTIN NSD2 ABT1 WDR3 CELF1 CIRBP ADK SRA1 AGO1 NPM1 IGF2BP1 GATA1 FXR2 NOLC1 SSRP1 IFIT2 SRRM2 SF3B1 PUF60 GSK3A XPO5 LSM11 CCT3 NIPBL MORC2 RNF2 RTF1 SIX5 STAT1 CPSF2 HNRNPK TLE2 IGF2BP2 PSMA1 ZNF395 SEC63 FAM50A RTCB CNOT7 SP2 ILF3 ZNF800 UPF2 SAP30BP UBL5 DNAJC21 MAX KPNB1 CCNT1 HNRNPAB AGO2 SBDS SETDB1 API5 BMS1 ATP5F1C SMAD2 MAK16 RPS19 ZNF106 DDX5 AUH RPS3 PRPF8 FIP1L1 AGGF1 DNMT3B MAGOH YWHAG RPS25 PCBP2 APOBEC3C AKAP1 EIF4E XRN1 CHD1 CCDC124 LMNB2 WBP11 BHLHE40 SETD1A NFX1 PPIG BYSL C1QBP ANXA2 ZNF180 HNRNPC ZBTB33 HNRNPF CSNK1E NR2C2 CNDP2 MXD3 NCBP1 DDX17 ABCF1 DDX47 CENPI FTO HNRNPA2B1 SUGP1 EIF2AK1 RPS21 SRPK2 ASCC1 TARDBP DICER1 UTP3 HLTF SMN1 NUSAP1 DLX1 NSUN2 EXOSC9 SDAD1 TBL1XR1 PRPF3 CAPRIN1 NR0B1 DDX27 MDM2 TUFM HOXB4 SRSF4 FOXK2 SRSF7 SAFB2 MAFG ELAC2 SF1 NELFE SART1 UCHL5 NFATC1 CEBPZ ADAT1 CHD2 TEAD4 SLU7 ATXN2L HOXB9 SEC62 AQR DCTN2 E2F6 DDX6 LARS1 RPS8 HNRNPD SLTM RACK1 DDX59 DDX28 SRSF5 RYBP TIAL1 DDX19B PTBP1 RPS3A NUP35 SMG9 LMNB1 ZNF574 GRWD1 XRN2 CCT4 DCP1A CNOT10 SERBP1 GSK3B HNRNPA0 XRCC6 ZMIZ1 DARS1 UPF1 RNPC3 RPL28 APEX1 RAVER1 SEC23IP SUZ12 DKC1 SND1 MAZ EIF4A3 SF3B4 RUVBL1 ALDOA XPO1 DDX10 FYTTD1 KHDRBS1 ZFX CLTC EFTUD2 LARP7 RBM17 ESS2 PABPC1 TFIP11 SF3A2 HNRNPH1 EIF4G1 CCAR2 BZW2 EIF4B ZNF335 E2F4 CDC40 RBM15 LMNA KRR1 SSB CXXC1 DUS3L ETF1 RBM3 HDGF ESF1 CSTF3 ADD3 EXOSC5 CTBP1 BACH1 NIP7 KLF2 HMBOX1 BAZ1A DDX20 ZRANB2 EIF3H CDC42EP4 RPS2 NUFIP2 CSDE1 NSUN5 ILF2 EIF3A DAZAP1 TRIM28 NKRF CMTR1 HMGN1 MAF1 SART3 PPIL3 KIF1C DHX35 APTX LIN28B FBL G3BP1 RBM27 PAPOLA GEMIN2 PA2G4 SUPV3L1 NAA15 HSPD1 SPAG9 ALDH18A1 RBM14 STAT6 FAM32A CHCHD3 AGFG1 GATA2 DCPS MATR3 TAL1 PCBP1 NONO STAT5A SMNDC1 METTL1 FUS IGF2BP3 PRPF19 MBNL1 MXI1 DDX24 NKAP DDX43 CITED2 RPS15A XRCC5 CALR ZC3H11A ARID3A ACO2 STAT2 RBM39 GSPT2 GEMIN5 POLR1G MITF SP1 HNRNPU EIF2B3 GLRX3 RPS11 DCP2 TRIP6 SAFB CWF19L2 SF3B3 CLNS1A RBM22 DNMT1 EIF4G2 PPP1R8 SRF FAM120A ZNF143 RBM34 NFYA YBX1 RELA AIMP1 ADAR PARP1 ERF E4F1 FMR1 ERO1A ZNF622 YTHDC2 SDE2 EXOSC2 CPSF4 RBM6 BRIX1 SRP68 RBM28 NOL12 DDX46 SRFBP1 TAF9 EIF2S2 CSTF2 SF3A3 BRD2 QKI NCBP2 ZNF384 PRPF6 GPATCH8 DHX30 HMGN2 CARHSP1 DDX41 JUND UBTF PRPF39 RCOR1 DPF2 TRNAU1AP KHSRP RIOK1 RBM5 HDAC8 CKAP4 CDK9 HNRNPLL SMG8 RBM26 PABPN1 RBM47 PABPC4 RNASEH2A RBM25 ACO1 RUVBL2 ZC3H8 HMGN3 CDC5L HNRNPUL1 MTREX SEC31A PARN FASTKD4 RO60 MARK2 DDX52 FUBP3 CDAN1 LSM7 METAP2 AGO3 PRPF4 RIOK2 DDX1 RBBP7 USF1 PCBP3 U2AF2 HMGB2 SF3B2 RCC2
Column: NIHMS2107270-supplement-14.xlsx-Table_S6-Table_S6_Ranking_of_all_RBPs_loss_and_SF3B1_mutant_samples_based_on_the_percentage_of_recapitulated_events

Genes (1374): MED23 BAP1 SLC25A32 ZNF77 DIDO1 CDK11B SLC35D4 TIAL1 ZCCHC10 PIGO BMP4 MORC4 USP7 ZIC5 DPP8 MTFR2 UBA3 HSPH1 AP1G2 CDK11A IPO8 ZNF432 NADK2 RAD51AP1 NCOR1 HIBADH SNX14 PRPF19 PSMB2 EIF4E3 EIF2S2 NOP16 ACD C2CD5 ECD ANKRD54 CDK5RAP2 YARS2 TSPAN12 RRAGC ANKRD27 STK17B CPAP EEF1AKMT2 CAMK2D SRSF1 ZBTB44 RNF216 CSNK1G1 RBBP8 CAAP1 CHD4 ACACA ABCA5 KLHL24 CLCN2 ZDHHC20 HDAC3 ZNF121 TAB3 SIK3 STRN POLQ TAMM41 CHRFAM7A AASDH DCAF1 AFF4 ASB6 RACK1 CHD8 FRA10AC1 ZNF195 NEMF ATR ARID4B OSBPL3 WDFY3 PTBP3 C1orf52 PHKA1 PHLDB3 RRP8 FAM193B HACE1 CCHCR1 BRAF PITPNB NPHP3 ZNF707 SLC9A1 KIF13B TRMT5 SMPD4 CAMSAP2 TSLIG1 ARHGEF11 AP1G1 AREL1 SLC36A4 VPS11 SPPL3 ANKRD36B PTPRK CCNB1IP1 DCUN1D2 MBIP PTPRD YY1AP1 POPDC1 REV3L OSGEP GLYR1 DHX15 BET1 LRRC41 RPUSD1 TXN2 MMADHC FAU RAB29 CEP41 ZNG1A PHF12 MAP3K7 MYO10 GPN2 ZNF616 NME6 PRDM4 ZMYND8 LOXL3 NETO2 MCRS1 CWC22 NXF1 ACLY AARS1 ZGRF1 WASHC5 PLAA TLE1 UBE3D SLC19A2 ERCC3 MYH9 CASK EXPH5 PHLPP2 ABCF2 USP48 SPG21 ASAH1 CNBP RALGDS STRADA ITGA5 ZFYVE26 CRLF3 PUS10 PITPNA GDAP2 GCLC MCAM ORC2 MTMR2 PHIP PAQR3 ELMO2 GOLGA8A SAT2 PIAS2 ARL15 NT5DC3 DPM1 FAM13A CTSC ARHGAP32 XPO6 CUL3 FRYL TFB2M RAB3GAP2 ZFAND4 AP3D1 TPM3 UQCC1 CNOT3 RAF1 OTULIN POGZ TTC13 NMT2 BRAP ARHGAP1 KPNA4 B4GALT3 PSMC3IP SUGP1 TAF1C GEMIN5 CIP2A ALKBH8 NKIRAS1 CIAPIN1 ITCH CAPRIN2 GOT1 POLG DSC3 NAA25 NSD3 EEA1 LATS1 MACF1 PIR ZNF461 PTRHD1 PDS5A PIP4P2 APTX SLTM TTC5 RRM2B NCKIPSD GTF2B SIGMAR1 ZNF675 MMGT1 PROSER1 BRD10 RPGRIP1L LTN1 SNX8 CEBPZ NCAPG2 RRAS2 OVGP1 BAZ1A FUZ RNF25 CLDND1 LMBRD2 CNOT1 VIRMA USP6NL SMG5 CANT1 UBE2J1 EIF2AK3 ITPR2 GRB10 KIF21A IPO4 MRPL46 L2HGDH PAWR UBAC1 SASS6 RNGTT TFB1M MMUT TMEM161B CILK1 TMEM259 ZNF124 GNPTAB EIF2B1 PREP PHKA2 ZNF180 PRELID3B MAP4K5 SMURF1 DAXX AKAP10 TNS3 TMEM87A TRPM7 U2AF1 SEPSECS KBTBD2 WDR35 TPR RSRC2 SHCBP1 PRAME NOMO2 ERRFI1 NFKBID KIDINS220 SULF2 NOM1 SCAPER PAN2 SPTY2D1 EEF1B2 CNKSR3 AKT2 CDC23 MED4 AMBRA1 UFSP2 TBC1D2B ATP8A1 USP37 IFT46 CCNH IGF2BP2 QTMAN SRPK1 GNRH1 PALB2 GTF3C2 WBP11 ZC3H7A LRCH4 ROCK2 LINS1 GNL3 ZNF3 THADA LRP12 MTMR8 TIAM1 INTS6 H2AZ1 RPS6KA3 CSRNP2 POLR3GL MDN1 TIMELESS SEPHS1 SETD2 CAMTA2 DERL2 SLC7A11 MUL1 SYNE1 EHMT2 SCLT1 TCF7L2 IARS1 CWF19L2 RRP9 KRI1 CYB5A TBC1D9 GNPDA2 NELFA SYPL1 ACBD5 GLB1L KIF3A SPIRE1 CPT1B MSH5 RP9 USP24 VPS36 EIF2B4 PBRM1 TNIP1 FGD6 POC5 GTSF1 DDIT3 ZMYM6 ZZEF1 HLTF GLUL CEP162 MMS19 PTCH1 TRAPPC3 ERCC6 GPR75-ASB3 TSLIG3A SRSF7 SF3B1 SIRT7 MED13L VPS54 TRIM26 LTA4H P3H1 ATXN7L3 SLC17A5 PUS3 TOPBP1 GGT7 NTAN1 COPA SEC31A THUMPD2 GIT2 NUDT3 AZIN1 TRA2A SLC30A1 FBXW11 NUP88 ARHGAP12 TRMT6 OLA1 UXT CNOT4 RORA MIER3 ANKRD13C NOA1 VRK3 MRPS25 HNRNPH1 HSPBAP1 SCMH1 TFIP11 LSM1 CERT1 NACA ZZZ3 EDEM2 GLMN ZNFX1 NDUFA12 STEEP1 DGCR8 ORC4 LRBA SANBR WDR26 DUS3L PIH1D1 RGS5 WDR59 LPCAT4 TASOR FAM222B RAD1 NRDE2 BAIAP2L1 ADAM17 CIT FKBP8 WDR33 WAPL HIP1 CACNB1 NFIB LSG1 CENPE ARAP2 EPHA4 AHCTF1 ASAP1 FNBP1 TBC1D32 SEC61G SPRED2 RC3H1 SLC7A1 DICER1 XRN1 LRCH2 DMC1 RAB6B DLC1 HDHD5 RNF149 STAG1 OSBPL1A PIK3C2A FOXP1 WDR82 IDS HELZ KIN TMEM41A TUT7 INTS5 BRD7 YME1L1 PYURF GATAD2B SH3BP5L STK24 POM121C KLHL13 OTUD7B HSPA9 ZNF106 EOMES PEX12 UBR1 DNA2 POLR3C OGDHL ZER1 NOP14 SDE2 HIRA ZNHIT6 DHX32 RETREG3 LYSMD3 SEC16A CEP83 NVL WRAP73 RTKN2 CRAMP1 RUFY2 ZKSCAN4 DTNB XPO5 NOP2 YWHAZ LRRFIP2 SLC25A39 PRDM10 SERAC1 MEF2C SHPRH FBXL4 KHDC4 PSRC1 THOC3 PPP1R13B C19orf47 NUDT21 ZNF649 FAM161A MRPL47 ZFAND1 ZNF217 PXDN SEC13 ESYT2 USP36 COX15 ZMYM3 TGOLN2 CELF1 SUN2 NUP133 WDR73 MAP4K3 ZNF16 NUCLEOLIN MTMR4 PPP1R37 TAF1A SEC63 CLPB RFX5 SCAI METTL8 ACAD9 EPS15L1 ZNF624 SERGEF KMT2C BRD9 SLC46A1 VPS33B BRWD3 SIN3A GRIPAP1 COLGALT2 HOXB3 BCL7B OGA HAUS8 ANAPC1 ALAD SMNDC1 B4GALT6 GNL2 CPEB3 RALGAPA2 JMJD1C KIF5B RTN4IP1 CCNT1 GGA2 CEP85L MAD2L1 ATAD2B CASP3 ATOSA CFAP44 NPRL2 ZNF280C SENP7 PDLIM1 TMX4 FHIP1B DCLRE1C GABBR1 NCAPD3 PUM2 IL6ST URB1 ANKRD11 TCERG1 DNAJC2 NUP153 TADA1 SLC35B3 RASSF1 SPATA2 EXOC6B NEK3 PNPLA8 ROR2 NT5C3A MLLT10 FBXO11 ISCA1 PTK2 KATNBL1 BSDC1 ARHGEF6 ETV3 STAT2 CEP76 HEATR5A MMS22L STRBP ESCO1 ATP5F1B BLTP2 IFRD2 PDE4DIP E2F7 LYST COG7 CERS5 HOXB8 USP28 RRN3 EBNA1BP2 CDX2 CLK2 ABCB10 INTS14 CNOT12 CUL2 FAM13B NSUN2 IBTK POLDIP2 GFM2 CHEK2 SLC11A2 ZNF41 SLC12A6 KIF24 H2BC15 MAP9 NIPBL PPP2CB PLAGL2 BAG6 TSC1 HECTD3 BUB1 RALGAPA1 NELFE PAXBP1 PDZRN3 DDX56 ZNF800 NCEH1 PPA2 VPS41 KARS1 ATRX PPL PDRG1 GRB14 MYCBP2 CLASP1 WASF2 JAK1 C3orf62 PDHB EPHA7 DCTN3 TOP2B HSPA12A ARSA UBE2G1 SETX CARD8 ZNF184 ADGRA3 BBS7 E2F6 SFMBT2 PARN ANAPC2 PRPF40A FDX2 AQR RTTN MYO5A UBAP2 CBX5 MOK LRP1B FAM184A TMEM131 RPA3 MRPL2 FBXO30 PTPN9 CREBBP VPS13C TRIQK AASS ICE2 MIS18A ZNF519 DNAJB14 LZTFL1 ZNF680 CHCHD10 WDR47 ACOX1 LPIN2 INTS13 SLC4A7 TUT4 EIF3H UBR4 SLBP MAP2K2 GLG1 COQ3 NSMAF PGGT1B TM9SF3 NFRKB STAU1 CXorf38 SART3 CTC1 ZNF200 G3BP2 SUCLA2 HAUS6 SPPL2A BAZ1B COCH FAM133B JPH1 ANAPC13 CBLB RHOA ADAM10 NUP43 ASCC3 RARS2 CSNK2A1 GON4L LETM1 ASCC2 KIF14 AMMECR1L NAMPT HOMER1 EDA HDAC5 CDC27 YIPF1 C8orf76 PGM3 NAE1 VPS72 ZNF611 FAM76B ARPC5 ZNF416 ZNF622 SPRYD3 ABCD4 COP1 ABL2 SESN3 GOLPH3L SLCO6A1 NARS2 EIF4G3 BCL6 IMPA1 MRPS10 ARSB PLEKHM1 GNPNAT1 MYSM1 TLN1 TRAPPC8 TXNL4A TMEM160 MPHOSPH9 GCFC2 PBX4 HEATR6 ELOB DBT TTI1 ASPM IQGAP3 CARS1 SPTLC2 CCDC59 CKAP5 HECTD4 CRTC2 FBXO46 KPNA1 RASGEF1A NHP2 FNBP4 CHD6 CRK NPLOC4 FERRY3 CFAP69 RBM26 BTBD7 TENT2 TMX3 NPHP1 HERC1 TMED8 MED10 RLIM RBBP5 STIL TRIP12 GLOD4 FBXO21 LYSMD1 ZC3H13 NOL8 DOCK7 TNIK CENPC C11orf24 ROCK1 SRBD1 RYK TTBK2 RELL1 HYCC2 YOD1 PGAP1 CRNKL1 MRPL39 HSD17B11 STX5 CDC14B RNF41 TAF5L TXNDC16 CFAP20 UBR5 TAF1D MYO9A PLSCR4 VGLL4 KMT2D KIF18A CC2D1B KREMEN1 MKRN1 MANBA ADAMTS6 SLC35H1 FTSJ3 TAF9 ZSCAN2 KLHL21 DMD COBLL1 DNAJA2 CEP20 TRIM21 MBTD1 FKBP15 SLU7 ODAD2 SCAF11 ARL5A METTL16 SSH2 MYBL1 ZNF232 DDX31 KIF16B CEP170 RNF126 DDX23 TBC1D4 NBAS HERC2 ENOSF1 NDST1 UPF3B TAF4 APOL2 ULK4 RPS14 PMS2 POLR1A ISOC2 PPP1R10 PSMA2 DCUN1D5 DIAPH3 RCC1L PSMD6 MAGI1 DNAJB12 RBM23 TSTD2 SEL1L3 CDON SLC25A30 POLR2D SLC39A6 PSME4 SLC38A9 ANK3 CCDC93 SGK1 SLC44A5 AMOT DAGLB TMA16 AIRIM XPO4 CCDC14 FBXO42 PDE10A SATB1 CHFR PCLAF ZNF484 CINP LRIG3 C1orf35 ZNF689 ZFC3H1 UEVLD BLTP3B GPATCH8 SYNJ1 INTS2 TRAK2 HMGN3 MTA2 ESRRG AP3B1 WNK3 ALG9 ARFGEF1 ZNF318 FBN2 NUP98 TOP2A C2orf42 KDM7A BRWD1 UPF3A BCLAF3 VPS37C RC3H2 GGA3 HMGN5 TOR1AIP2 BCL9L NEURL4 SPATA6 SARS2 SLC25A12 RAPGEF6 SUMF1 STARD7 NUP62CL ERG28 MED24 TFPI LEF1 IFT20 ARHGAP4 PNPT1 WDR46 KIF13A HDAC10 CCNL1 CRAT SMG1 AP1S3 ANKRD17 TMF1 MED6 KIAA0753 MCM3AP LNX2 ATF2 PBX2 UBA6 TTL ANKRD10 HPS5 USP34 PATL1 METTL1 ARHGAP21 STARD4 SSR1 RBM41 ENTR1 DLG5 ALS2 SRPK2 USP12 ANKRD18A ZC3HC1 E2F8 MARF1 TMEM184B ETV5 CLSTN1 EPC1 BRD1 NFXL1 TRDMT1 SFMBT1 KDM5A SEC11A GPHRA TMEM209 TNPO2 SETD3 MTOR RUBCN PRPF8 ZNF219 ARHGEF9 NLE1 VPS4B PLPPR3 NRAS ZSCAN32 POLE2 CCNA2 FLII APMAP SBDS SBF2 REXO4 UPF2 USP4 NEK2 RICTOR APPL2 SELENOK PABIR2 IP6K2 DIAPH1 PTPN14 COPS2 MINDY1 DPF1 MED13 RGL2 ZNF428 REV1 ARMH3 TONSL CHD1 MREG USP31 PDZD8 LIN54 TP53BP2 MON1A TP53BP1 ZNF34 MRPL20 SMARCE1 SETD4 CHUK ACAA2 ATP6V1D NME7 TXNL4B CENPM ZNF562 WIPF1 EXOSC10 GNB1 LIFR CLINT1 FBN1 PSD3 TLE3 ZNF550 VWA8 MFAP3 TRIM65 ASH1L ACTR8 USP2 NFS1 ANKRD36C PPP2R3C EFTUD2 SRSF10 TRA2B SNRNP40 FANCG SLC37A3 RAPGEF1 FASN EARS2 GTF3C1 RNH1 GOLGB1 ZNF100 HNRNPLL ZNF202 DSTYK PHC2 AFG2B KIF18B YBX3 MECOM AURKA LCORL FBXO5 NEK9 MORC2 BAZ2B TEX2 CHCHD4 ZCCHC9 NUDT5 CEP128 PRKDC MAN2C1 PAXIP1 PTP4A2 PIK3R4 AURKB INTS12 NUDT17 GCH1 PPT2 TNIP2 LRP6 CGGBP1 CLASP2 TJP1 PRKAB2 NDC1 CHST10 NUDCD2 SPAG9 ATAD1 ACVR1 TBC1D20 GANAB SHC1 DNAAF9 IMMT UTP6 PARD3 SDAD1 PER2 ULK2 ZSCAN29 WDPCP SLC67A2 MSI1 ASXL2 NCOA2 PUS7L FOXJ3 LMBR1L MKNK1 NSUN5 ZMYM5 HOXA10 RTKN FBXW7 VPS52 ATP11C HECW2 MTMR6 TUBE1 ZC3H11A MCM9 ANKRD28 BAZ2A NSUN6 RAD18 YTHDC1 EPG5 TDP2 TRIM37 CWC15 DENND4A CPSF7 RNF19B DUSP11 FAT1 DEPDC1 PISD SLC23A2 HUWE1 RFX3 RXRB FUBP1 THOC2 LYG1 TRPS1 DST MTPN TTLL7 ZW10 CHMP1A RPS6KA5 TRAIP ELP1 CYP51A1 RB1CC1 KCTD9 ABTB2 CDC42BPB CEP152 MPDZ SLC35D1 TRIM33 BCAT1 KRIT1 GNS CDC42BPA MAP3K5 TTC21B RPUSD4 IFFO1 NDRG3 SAMTOR SMURF2 SH3D19 ATG2B HEATR1 BCR PUDP RFC1 WDR74 DLG1 NPAT TEX10 DPH7 SAV1 PPP3CA CEP290 MCMBP SRP68 RNF168 CRY1 HPS4 GAB2 INO80 CCDC142 KIF3C FAM171A2 RPAP3 TM2D2 SLC35B4 WLS FBXW2 UBOX5 HEY1 RNF145 PPP4R1 CEP72 CWC25 DZIP1 ZNF300 ZNF45 RMP64 BOD1L1 BRD8 HUS1 DIS3 SMG6 RPS6KA6 SLC5A6 RRP12 EYA3 CEP250 SLC20A2 CERS2 NOVA1 SEMA3D SREK1IP1 RNF38 KANSL3 ALDH7A1 EXOC7 HMGB1 PEAK1 ATXN2 FMNL3 GTF2A1 ZNF142 NOL9 EDC3 USP45 ASTE1 GTF3C3 TPD52 SAAL1 ERI2 PPM1K ABLIM1 THUMPD1 ZCCHC8 MKI67 NOL6 C9orf72 KITLG ZBTB24 SOS1 PCID2 CYTH3 AARS2 RAD54B TAF2 DENND2C TOP3A FAM169A MEIS2 SBNO1 C2orf76 DHX29 CACNA2D1 GOLM1 NAA38 ACOX3 RAB6A SKIC3 NUP160 SLC15A4 CUEDC1 TUBGCP3 HERC4 TRIAP1 SCRN1 MRE11 KDM2B ZUP1 HM13 LUC7L LIG1 SLC37A4 TRIM16
Column: NIHMS2107270-supplement-15.xlsx-Table_S7-Unnamed_6

Paper: PMC12434867
